Gene lists read by software from the paper's tables and supplementary files (Rummagene). Names were converted to human gene symbols, whatever the organism studied; row order is not kept.

Genes (33): B2M CALR CD36 CYBA CYBB FCER1G FCGR1A HLA-A HLA-B HLA-C HLA-E HLA-F NCF1 PDIA3 PSMA2 PSMA3 PSMA4 PSMA5 PSMA7 PSMB1 PSMB10 PSMB3 PSMB6 PSMB8 PSMB9 PSMC3 PSMD4 PSMD8 PSME1 PSME2 TAP1 TAPBP VAMP8
Column: mmc13.xlsx-Ag_presentation_via_MHC_I-Table_S12_Normalised_gene_expression_of_the_genes_belonging_to_each_GO_term_of_interest_in_monocytes_Related_to_Figures_2C-D; mmc16.xlsx-Ag_presentation_via_MHC_I-Table_S15_Normalised_gene_expression_of_the_genes_in_each_GO_term_in_B_cells_Plasma_cells_Plasmablasts_Related_to_Figures_2C-D; mmc14.xlsx-Ag_presentation_via_MHC_I-Table_S13_Normalised_gene_expression_of_the_genes_belonging_to_each_GO_term_of_interest_in_NK_cells_Related_to_Figures_2C-D; mmc15.xlsx-Ag_presentation_via_MHC_I-Table_S14_Normalised_gene_expression_of_the_genes_belonging_to_each_GO_term_of_interest_in_T_cells_Related_to_Figures_2C-D
Caption: changes across the ten samples and the four cell types were computed (Figure 2C; **Tables S12**)  Table S12. Normalized gene expression of the genes belonging to each GO term of interest in monocytes, related to Figures 2C and 2D

Genes (21): AP1S2 AP2S1 ARF1 CAPZA1 CAPZB CD74 CTSD CTSL CTSS DYNLL1 FCER1G HLA-DMA HLA-DMB HLA-DPA1 HLA-DPB1 HLA-DQA1 HLA-DRA HLA-DRB1 HLA-DRB5 LAG3 PYCARD
Column: mmc13.xlsx-Ag_presentation_via_MHC_II-Table_S12_Normalised_gene_expression_of_the_genes_belonging_to_each_GO_term_of_interest_in_monocytes_Related_to_Figures_2C-D; mmc16.xlsx-Ag_presentation_via_MHC_II-Unnamed_0; mmc14.xlsx-Ag_presentation_via_MHC_II-Table_S13_Normalised_gene_expression_of_the_genes_belonging_to_each_GO_term_of_interest_in_NK_cells_Related_to_Figures_2C-D; mmc15.xlsx-Ag_presentation_via_MHC_II-Table_S14_Normalised_gene_expression_of_the_genes_belonging_to_each_GO_term_of_interest_in_T_cells_Related_to_Figures_2C-D

Genes (21): BATF CD27 CD40 CD55 CD70 CD74 CLU FCER1G FCER2 FGL2 HLA-DRB1 HLA-E HSPD1 IGLL5 IL4R IRF7 POU2F2 PTPN6 PTPRC SERPING1 TNF
Column: mmc13.xlsx-B_cell_mediated_immunity-Unnamed_0; mmc16.xlsx-B_cell_mediated_immunity-Unnamed_0; mmc14.xlsx-B_cell_mediated_immunity-Unnamed_0; mmc15.xlsx-B_cell_mediated_immunity-Unnamed_0

Genes (257): ACTB ACTG1 ACTR2 ADAM17 ADGRE5 AHR AIF1 ALDOA ANPEP ANXA1 ANXA2 APRT ARHGAP9 ASAH1 B2M BANK1 BATF BCL11B BIN2 BST2 C5AR1 CAP1 CCL3 CCL5 CCND3 CCR7 CD14 CD160 CD2 CD22 CD27 CD36 CD38 CD3D CD3E CD3G CD40 CD44 CD53 CD55 CD59 CD6 CD63 CD7 CD70 CD74 CD79A CD79B CD83 CD8B CDA CDC42 CEBPB CFD CFP CLEC7A CLIC1 CLU CMTM6 CNN2 CORO1A COTL1 CREG1 CST3 CST7 CTSA CTSC CTSD CTSS CXCL10 CXCL8 CYBA CYBB CYRIB DDOST DDX3X DNAJB9 DYNLL1 EEF1A1 EEF2 EGR1 ERP44 FABP5 FCER1G FCGR2A FCN1 FGL2 FGR FKBP1A FLNA FLT3LG FOXP1 FPR1 FTH1 FTL GGH GMFG GNAS GNG2 GPR183 GRB2 GRN GSTP1 HBB HLA-A HLA-B HLA-C HLA-DMB HLA-DPA1 HLA-DPB1 HLA-DRB1 HLA-E HLA-F HMGB1 HSP90AA1 HSP90AB1 HSPA8 HSPB1 HSPD1 HVCN1 ICOS ID2 IFNA1 IFNA14 IFNA2 IFNA8 IFNB1 IFNG IGLL5 IKZF3 IL1B IL4R IL6 IL7R IQGAP1 IRF1 ITGAL ITGAX ITGB1 ITGB2 ITM2A JMJD6 JUN KLF6 KMT2E LAG3 LCK LCP1 LCP2 LDLR LGALS1 LGALS3 LILRA5 LILRB2 LST1 LYN LYZ MAFB MEF2C MGST1 MIF MLEC MNDA MS4A1 MSN MYL12A MZB1 NAMPT NDUFC2 NFKB1 NFKBID NFKBIZ NLRP3 NPC2 PA2G4 PECAM1 PELI1 PGAM1 PKM PLAC8 PLEK PLSCR1 POU2F2 PPIA PRDM1 PRDX1 PRDX4 PRELID1 PRF1 PRKCB PSAP PSMA2 PSMA5 PSMB1 PSMB10 PSMC3 PTGER4 PTPN6 PTPRC PYCARD RAB29 RAC1 RAC2 RAP1B RETN RGCC RHOA RHOG RHOH RIPK2 RNASE2 RNASET2 RPS3 RSAD2 RUNX3 S100A11 S100A12 S100A8 S100A9 SAMSN1 SDCBP SELL SELPLG SERPINA1 SLAMF7 SLC11A1 SLC2A3 SOD1 SPI1 SPN SRP14 STAT3 STOM STXBP2 SYNGR1 TGFB1 TIMP1 TLN1 TNF TNFAIP3 TNFAIP6 TNFRSF13C TNFRSF1B TNFSF13B TRAPPC1 TUBB TUBB4B TXNDC5 TYROBP VAMP2 VAMP8 XBP1 YPEL5 YWHAZ ZAP70 ZFP36L1 ZFP36L2
Column: mmc13.xlsx-Cell_activation-Unnamed_0; mmc16.xlsx-Cell_activation-Unnamed_0; mmc14.xlsx-Cell_activation-Unnamed_0; mmc15.xlsx-Cell_activation-Unnamed_0

Genes (161): ABI3 ACTG1 ADAM17 ADGRG1 AIF1 ANXA1 ARF4 ARF6 ARHGDIA ARHGDIB ARID5B ARPC5L ATP1B3 BCL11B BIN2 BSG BST2 BTG1 C5AR1 CALR CAP1 CCL20 CCL3 CCL3L3 CCL4 CCL4L2 CCL5 CCR1 CCR7 CD2 CD40 CD44 CD48 CD63 CD74 CD99 CDC42 CFL1 CIB1 CITED2 CLEC7A CNN2 CORO1A CSF3R CX3CR1 CXCL10 CXCL16 CXCL2 CXCL3 CXCL8 CXCR4 CYP1B1 CYRIB DDIT4 DUSP1 ETS1 EVL FCER1G FFAR2 FGR FLNA FMNL1 FOXP1 GLIPR2 GNAI2 GPR183 GPSM3 GPX1 GRB2 GRN GSTP1 HIF1A HMGB1 HMGB2 HSPA5 HSPB1 IDH2 IFITM1 IFNG IL1B IL6 IQGAP1 ITGAL ITGAX ITGB1 ITGB2 ITGB7 JCHAIN JUN KLF4 LCK LCP1 LGALS3 LMNA LYN MACF1 MEF2C MIF MSN MYADM MYC MYO1G NEXN NR4A2 PARP9 PCM1 PDE4B PECAM1 PFN1 PHACTR1 PPIA PSTPIP2 PTGER4 PTGS2 PTPN6 PTPRC PYCARD RAC1 RAC2 RGCC RHOA RHOB RHOC RHOG RIGI RPS19 S100A11 S100A12 S100A8 S100A9 SBDS SDCBP SELL SELPLG SEPTIN7 SGK1 SLC3A2 SOD2 SP100 SPN STAT3 STK4 SUN2 SYNE2 TGFB1 TIMP1 TMSB10 TMSB4X TNF TNFAIP3 TNFAIP6 TREM1 TRIB1 TSPO VPREB3 XBP1 XCL2 YWHAE ZAP70 ZEB2 ZFAND5
Column: mmc13.xlsx-Cell_migration-Unnamed_0; mmc16.xlsx-Cell_migration-Unnamed_0; mmc14.xlsx-Cell_migration-Unnamed_0; mmc15.xlsx-Cell_migration-Unnamed_0

Genes (142): ADAM17 ADGRG1 AIF1 AKIRIN2 ANXA1 ASH1L ATF4 ATP2B1 B2M BANK1 BATF BIRC3 BST2 BTN3A2 C5AR1 CARD16 CCL3 CCR7 CD14 CD160 CD2 CD247 CD36 CD3E CD40 CD55 CD6 CD74 CD83 CEBPB CLEC7A CLU CX3CR1 CYBA CYBB CYP1B1 CYRIB DDIT3 DDX21 DDX3X EGR1 EIF2AK2 ELF1 EREG EZR FCER1G FCN1 FFAR2 FGR FOXP1 GAPDH GBP1 GBP5 GPSM3 GSTP1 HIF1A HLA-A HLA-B HLA-DPA1 HLA-DPB1 HLA-DRB1 HLA-E HLA-F HMGB1 HMGB2 HSP90AB1 HSPB1 HSPD1 IFI16 IFIH1 IFNA2 IFNB1 IFNG IL1B IL4R IL6 IQGAP1 IRF1 IRF7 IRF8 ISG15 KLF2 KLF4 LAG3 LCP2 LILRA5 LILRB2 LITAF LRRFIP1 LTB LY96 LYN MBP MIF MNDA NFKB1 NLRP3 NMI PARK7 PCBP2 PDE4B PELI1 POLR2K POLR2L PTGER4 PTGS2 PTPN6 PTPRC PYCARD PYHIN1 RAC1 REL RGCC RIGI RIPK2 RNF125 RPS3 RSAD2 S100A12 S100A8 S100A9 SLC11A1 SOD1 SPN SPON2 SRGN STAT1 STAT3 TAX1BP1 TGFB1 TMSB4X TNF TNFAIP3 TNFRSF1B TSPO TYROBP UBE2J1 UBE2L6 USP15 XBP1 ZBP1 ZFP36
Column: mmc13.xlsx-Cytokine_production-Unnamed_0; mmc16.xlsx-Cytokine_production-Unnamed_0; mmc14.xlsx-Cytokine_production-Unnamed_0; mmc15.xlsx-Cytokine_production-Unnamed_0

Genes (247): ACTB ACTG1 ACTR2 ACTR3 ADAM17 ADAR ADGRE5 ALDOA ANPEP ANXA1 ANXA2 APOBEC3A APOBEC3C APRT ARHGAP9 ARPC1B ARPC2 ARPC3 ARPC4 ASAH1 B2M BATF BIN2 BIRC3 BRK1 BST2 BTN3A2 C5AR1 CAP1 CCL3 CD14 CD160 CD22 CD247 CD27 CD36 CD3G CD40 CD44 CD53 CD55 CD59 CD63 CD70 CD74 CDA CDC42 CFD CFP CLU CMTM6 CNN2 CORO1A COTL1 CREG1 CST3 CTSA CTSC CTSD CTSS CXCL10 CYBA CYBB CYRIB DDIT4 DDOST DDX21 DDX3X DTX3L DYNLL1 EEF1A1 EEF2 EIF2AK2 ERP44 FABP5 FCER1G FCER2 FCGR1A FCGR2A FCGR3A FCGRT FCN1 FFAR2 FGL2 FGR FLNA FOXP1 FPR1 FTH1 FTL GBP1 GGH GMFG GPR183 GRB2 GRN GSTP1 GZMB GZMM HBB HLA-A HLA-B HLA-C HLA-DMB HLA-DRB1 HLA-E HLA-F HMGB1 HSP90AA1 HSP90AB1 HSPA8 HSPD1 HVCN1 IFI16 IFI27 IFI44L IFI6 IFIH1 IFIT1 IFIT2 IFIT3 IFITM1 IFITM2 IFITM3 IFNA1 IFNA14 IFNA2 IFNA8 IFNB1 IFNG IGLL5 IL1B IL4R IL6 IL7R IQGAP1 IRF1 IRF7 ISG15 ISG20 ITGAL ITGAX ITGB2 ITM2A KLRD1 KMT2E LAG3 LCP1 LGALS1 LGALS3 LILRB2 LYN LYZ MGST1 MIF MLEC MNDA MX1 MX2 MYO1G MZB1 NDUFC2 NFKB1 NFKBID NFKBIZ NLRP3 NPC2 NT5C3A OAS1 OAS2 OAS3 OASL PA2G4 PARP9 PCBP2 PECAM1 PGAM1 PKM PLAC8 PLSCR1 PMAIP1 POU2F2 PPIA PRDX1 PRDX4 PRF1 PSAP PSMA2 PSMA5 PSMB1 PSMC3 PTGER4 PTPN6 PTPRC PYCARD RAC1 RAC2 RAP1B RETN RGCC RHOA RHOG RIGI RIPK2 RNASE2 RNASE6 RNASET2 RNF125 RPS19 RSAD2 S100A11 S100A12 S100A8 S100A9 SAMHD1 SDCBP SELL SERPINA1 SERPINB9 SERPING1 SLAMF7 SLC11A1 SLC2A3 SPN SPON2 SRP14 STAT1 STAT3 STOM STXBP2 SYNGR1 TMBIM6 TNF TNFAIP3 TNFAIP6 TNFRSF1B TRAPPC1 TRIM22 TUBB TUBB4B TXNDC5 TYROBP USP15 VAMP2 VAMP8 XBP1 YPEL5
Column: mmc13.xlsx-Immune_effector_process-Unnamed_0; mmc16.xlsx-Immune_effector_process-Unnamed_0; mmc14.xlsx-Immune_effector_process-Unnamed_0; mmc15.xlsx-Immune_effector_process-Unnamed_0; mmc15.xlsx-Inflammatory_response-Unnamed_0

Genes (113): ABCF1 ADGRE5 ADM AIF1 ALOX5AP ANXA1 ASH1L BIRC3 C5AR1 CASP4 CCL20 CCL3 CCL3L3 CCL4 CCL4L2 CCL5 CCR1 CCR7 CD14 CD36 CD40 CD44 CD6 CEBPB CLEC7A CLU CST7 CTSC CXCL10 CXCL2 CXCL3 CXCL8 CXCR4 CYBA CYBB ETS1 FCER1G FFAR2 FOS FOXP1 FPR1 GBP5 GPSM3 GPX1 GPX4 GRN GSTP1 HIF1A HLA-DRB1 HLA-E HMGB1 HMGB2 HNRNPA0 IFI16 IFNA2 IFNG IL1B IL1RN IL4R IL6 ITGAL ITGB1 ITGB2 JUN KDM6B KLF4 KLRG1 LDLR LILRA5 LY86 LY96 LYN LYZ MIF NAMPT NFKB1 NFKBIA NFKBID NFKBIZ NLRP3 NMI PARK7 PIK3AP1 PLSCR1 PRDX5 PTGER4 PTGS2 PTPRC PYCARD RAC1 REL RIPK2 RPS19 S100A12 S100A8 S100A9 SERPINA1 SLC11A1 SOCS3 SOD1 STAT3 TGFB1 TIMP1 TMSB4X TNF TNFAIP3 TNFAIP6 TNFRSF1B TREM1 TYROBP VAMP8 XCL2 ZFP36
Column: mmc13.xlsx-Inflammatory_response-Unnamed_0; mmc16.xlsx-Inflammatory_response-Unnamed_0; mmc14.xlsx-Inflammatory_response-Unnamed_0

Genes (125): AHNAK AKAP9 ANXA1 ANXA2 ARF1 ARLN ATF4 ATOX1 ATP1B3 ATP2B1 ATP5PF ATP6V0B ATP6V0E1 ATP6V1F ATP6V1G1 B2M CALM1 CALM2 CALM3 CCL3 CCL4 CCL5 CCR1 CCR7 CD36 CD63 CEBPB CLIC1 CLIC3 CORO1A COX17 COX4I1 COX5A COX5B COX6A1 COX6B1 COX6C COX7A2 COX7A2L COX7B COX7C COX8A COXFA4 COXFA4L3 CTSS CXCL10 CXCR4 CYBA CYBB DDIT3 FCER1G FKBP1A FLNA FTH1 FTL FXYD5 GLRX GNAI2 GSTO1 HBA1 HBA2 HBB HVCN1 IFNG IL1B ITGB1 LCK LDLR LGALS3 LILRA5 LILRB2 LYN MEF2C MIF MS4A1 MT-ATP6 MT-CO1 MT-CO2 MT-CO3 MT-CYB MT-ND4 MYC NDUFS7 NPC2 PARK7 PDE4B PLIN2 PLP2 PLSCR1 PRELID1 PRKCB PSAP PTGS2 PTPN6 PTPRC RGS2 RHOA S100A6 SARAF SCARB2 SCO2 SEC61A1 SGK1 SLC11A1 SLC25A3 SLC25A5 SLC25A6 SLC38A2 SLC3A2 SMDT1 STOM SUMO1 TGFB1 TMBIM6 TMSB4X TPT1 TSC22D3 TSPO UCP2 UTRN VAMP2 VAMP8 YME1L1 YWHAE YWHAQ
Column: mmc13.xlsx-Ion_transport-Unnamed_0; mmc16.xlsx-Ion_transport-Unnamed_0; mmc14.xlsx-Ion_transport-Unnamed_0; mmc15.xlsx-Ion_transport-Unnamed_0

Genes (242): ACTR2 ADAM17 ADGRE5 AHR AIF1 ALDOA ANPEP ANXA1 ANXA2 APRT ARHGAP9 ASAH1 B2M BANK1 BATF BCL11B BIN2 BST2 C5AR1 CAP1 CCL3 CCL5 CCND3 CCR7 CD14 CD160 CD2 CD22 CD27 CD36 CD38 CD3D CD3E CD3G CD40 CD44 CD53 CD55 CD59 CD6 CD63 CD7 CD70 CD74 CD79A CD79B CD83 CD8B CDA CDC42 CEBPB CFD CFP CLEC7A CLU CMTM6 CNN2 CORO1A COTL1 CREG1 CST3 CST7 CTSA CTSC CTSD CTSS CXCL8 CYBA CYBB CYRIB DDOST DDX3X DNAJB9 DYNLL1 EEF1A1 EEF2 EGR1 ERP44 FABP5 FCER1G FCGR2A FCN1 FGL2 FGR FKBP1A FLT3LG FOXP1 FPR1 FTH1 FTL GGH GMFG GPR183 GRB2 GRN GSTP1 HBB HLA-A HLA-B HLA-C HLA-DMB HLA-DPA1 HLA-DPB1 HLA-DRB1 HLA-E HLA-F HMGB1 HSP90AA1 HSP90AB1 HSPA8 HSPD1 HVCN1 ICOS ID2 IFNA1 IFNA14 IFNA2 IFNA8 IFNB1 IFNG IGLL5 IKZF3 IL1B IL4R IL6 IL7R IQGAP1 IRF1 ITGAL ITGAX ITGB1 ITGB2 ITM2A JMJD6 JUN KLF6 KMT2E LAG3 LCK LCP1 LCP2 LDLR LGALS1 LGALS3 LILRB2 LST1 LYN LYZ MAFB MEF2C MGST1 MIF MLEC MNDA MS4A1 MSN MZB1 NAMPT NDUFC2 NFKB1 NFKBID NFKBIZ NLRP3 NPC2 PA2G4 PECAM1 PELI1 PGAM1 PKM PLAC8 PLSCR1 POU2F2 PPIA PRDM1 PRDX1 PRDX4 PRELID1 PRF1 PRKCB PSAP PSMA2 PSMA5 PSMB1 PSMB10 PSMC3 PTGER4 PTPN6 PTPRC PYCARD RAB29 RAC1 RAC2 RAP1B RETN RHOA RHOG RHOH RIPK2 RNASE2 RNASET2 RPS3 RSAD2 RUNX3 S100A11 S100A12 S100A8 S100A9 SAMSN1 SDCBP SELL SELPLG SERPINA1 SLAMF7 SLC11A1 SLC2A3 SOD1 SPI1 SPN SRP14 STAT3 STOM STXBP2 SYNGR1 TGFB1 TNF TNFAIP3 TNFAIP6 TNFRSF13C TNFRSF1B TNFSF13B TRAPPC1 TUBB TUBB4B TXNDC5 TYROBP VAMP2 VAMP8 XBP1 YPEL5 ZAP70 ZFP36L1 ZFP36L2
Column: mmc13.xlsx-Leukocyte_activation-Unnamed_0; mmc16.xlsx-Leukocyte_activation-Unnamed_0; mmc14.xlsx-Leukocyte_activation-Unnamed_0; mmc15.xlsx-Leukocyte_activation-Unnamed_0

Genes (126): ACTR2 ADGRE5 ALDOA ANPEP ANXA2 APRT ARHGAP9 ASAH1 B2M BIN2 BST2 C5AR1 CAP1 CCL3 CD14 CD36 CD44 CD53 CD55 CD59 CD63 CDA CFD CFP CMTM6 CNN2 CORO1A COTL1 CREG1 CST3 CTSA CTSC CTSD CTSS CYBA CYBB DDOST DDX3X DYNLL1 EEF1A1 EEF2 ERP44 FABP5 FCER1G FCGR2A FCN1 FGL2 FGR FPR1 FTH1 FTL GGH GMFG GRN GSTP1 HBB HLA-B HLA-C HLA-F HMGB1 HSP90AA1 HSP90AB1 HSPA8 HVCN1 IL4R IQGAP1 ITGAL ITGAX ITGB2 LGALS3 LILRB2 LYN LYZ MGST1 MIF MLEC MNDA NDUFC2 NFKB1 NPC2 PA2G4 PECAM1 PGAM1 PKM PLAC8 PPIA PRDX4 PSAP PSMA2 PSMA5 PSMB1 PSMC3 PTPN6 PTPRC PYCARD RAC1 RAC2 RAP1B RETN RHOA RHOG RNASE2 RNASET2 S100A11 S100A12 S100A8 S100A9 SDCBP SELL SERPINA1 SLC11A1 SLC2A3 SRP14 STOM STXBP2 SYNGR1 TNFAIP6 TNFRSF1B TRAPPC1 TUBB TUBB4B TXNDC5 TYROBP VAMP2 VAMP8 YPEL5
Column: mmc13.xlsx-Leukocyte_degranulation-Unnamed_0; mmc16.xlsx-Leukocyte_degranulation-Unnamed_0; mmc14.xlsx-Leukocyte_degranulation-Unnamed_0; mmc15.xlsx-Leukocyte_degranulation-Unnamed_0

Genes (24): B2M CD160 CORO1A CTSC CYRIB FCGRT GZMB GZMM HLA-A HLA-B HLA-E HLA-F IL7R LAG3 PRDX1 PRF1 PTPN6 PTPRC SERPINB9 SLAMF7 STXBP2 TUBB TUBB4B TYROBP
Column: mmc13.xlsx-Leukocyte_mediated_cytotoxicity-Unnamed_0; mmc16.xlsx-Leukocyte_mediated_cytotoxicity-Unnamed_0; mmc14.xlsx-Leukocyte_mediated_cytotoxicity-Unnamed_0; mmc15.xlsx-Leukocyte_mediated_cytotoxicity-Unnamed_0

Genes (654): ABCF1 ABI3 ACTB ACTG1 ACTR2 ACTR3 ADAM17 ADD3 ADGRE5 ADGRG1 ADM AHNAK AIF1 AKAP13 AKAP9 ALDOA ANKRD28 ANP32B ANPEP ANXA1 ANXA2 ANXA5 AP1S2 AP2S1 APOL6 APRT AQP3 ARF1 ARF4 ARF5 ARF6 ARHGAP9 ARHGDIA ARHGDIB ARID5B ARL4A ARL4C ARLN ARPC1B ARPC2 ARPC3 ARPC4 ARPC5L ASAH1 ASH1L ATF4 ATOX1 ATP1B3 ATP2B1 ATP5PF ATP6V0B ATP6V0E1 ATP6V1F ATP6V1G1 ATRX B2M BANK1 BCL11B BID BIN2 BLOC1S1 BRK1 BSG BST2 BTF3 BTG1 BTN3A2 C5AR1 CALM1 CALM2 CALM3 CALR CAP1 CAPZA1 CAPZB CARD16 CCL20 CCL3 CCL3L3 CCL4 CCL4L2 CCL5 CCR1 CCR7 CD14 CD160 CD2 CD22 CD247 CD302 CD36 CD38 CD3G CD40 CD44 CD48 CD53 CD55 CD59 CD6 CD63 CD74 CD99 CDA CDC42 CDC42SE1 CDC42SE2 CEBPB CENPC CFAP20 CFD CFL1 CFP CHMP1B CIB1 CITED2 CLEC7A CLIC1 CLIC3 CLU CMTM6 CNN2 COPE CORO1A COTL1 COX17 COX4I1 COX5A COX5B COX6A1 COX6B1 COX6C COX7A2 COX7A2L COX7B COX7C COX8A COXFA4 COXFA4L3 CREG1 CSF3R CST3 CTSA CTSC CTSD CTSS CTSW CUTA CUX1 CX3CR1 CXCL10 CXCL16 CXCL2 CXCL3 CXCL8 CXCR4 CYBA CYBB CYP1B1 CYRIB DDIT3 DDIT4 DDOST DDX3X DERL1 DERL3 DNAJA1 DNAJB6 DNAJC15 DTX3L DUSP1 DYNLL1 EBP EEF1A1 EEF2 EIF2S2 EIF5A ENSA EREG ERGIC3 ERLEC1 ERP29 ERP44 ETS1 EVL EZR FABP5 FAU FCER1G FCGR1A FCGR2A FCGR3A FCGRT FCN1 FFAR2 FGL2 FGR FKBP1A FLNA FMNL1 FNBP1 FOXP1 FPR1 FTH1 FTL FXYD5 G3BP2 GABARAP GAPDH GBP1 GBP2 GBP5 GCC2 GGH GLIPR2 GLRX GMFG GNAI2 GNAS GOLGA4 GOLGB1 GPR183 GPSM3 GPX1 GRB2 GRN GSTK1 GSTO1 GSTP1 GUK1 GZMB HBA1 HBA2 HBB HCLS1 HERPUD1 HIF1A HLA-B HLA-C HLA-DRB1 HLA-E HLA-F HM13 HMGA1 HMGB1 HMGB2 HNRNPA1 HNRNPA2B1 HNRNPK HNRNPU HSP90AA1 HSP90AB1 HSP90B1 HSPA5 HSPA8 HSPB1 HSPD1 HVCN1 ICAM3 IDH2 IER2 IFI27 IFIH1 IFIT1 IFITM1 IFNA2 IFNG IGLL5 IK IL1B IL1RN IL2RG IL4R IL6 IQGAP1 IRF8 ISG15 ITGAL ITGAX ITGB1 ITGB2 ITGB7 ITSN2 JAK1 JCHAIN JMJD6 JUN KDELR2 KLF4 KTN1 LAMTOR4 LCK LCP1 LCP2 LDLR LEPROTL1 LGALS3 LGALS3BP LILRA5 LILRB2 LMAN1 LMAN2 LMNA LRPAP1 LYAR LYN LYZ MACF1 MAGOH MANF MBP MCL1 MEF2C MGST1 MIF MLEC MNDA MS4A1 MSN MT-ATP6 MT-CO1 MT-CO2 MT-CO3 MT-CYB MT-ND4 MX1 MX2 MYADM MYC MYCBP2 MYL12A MYO1F MYO1G NACA NASP NCF1 NDUFA13 NDUFC2 NDUFS7 NEDD8 NEXN NFKB1 NFKBIA NLRP3 NOP10 NOP58 NPC2 NPM1 NR4A2 NUCB1 NUP214 OAS2 OAZ1 PA2G4 PARK7 PARP9 PCM1 PDE4B PDIA4 PECAM1 PFN1 PGAM1 PHACTR1 PHPT1 PIM1 PIM3 PKM PLAC8 PLEK PLIN2 PLK3 PLP2 PLSCR1 PMAIP1 POU2F2 PPIA PPP1CC PPP1R15A PRDX4 PRELID1 PRF1 PRKCB PSAP PSMA2 PSMA3 PSMA4 PSMA5 PSMA7 PSMB1 PSMB10 PSMB3 PSMB6 PSMB8 PSMB9 PSMC3 PSMD4 PSMD8 PSME1 PSME2 PSTPIP2 PTGER4 PTGS2 PTPN6 PTPRC PYCARD PYHIN1 RAB11FIP1 RAB29 RAC1 RAC2 RAN RANBP1 RAP1B RBM8A RETN RGCC RGS2 RHOA RHOB RHOC RHOG RIGI RIPK2 RNASE2 RNASET2 ROMO1 RPL10 RPL10A RPL11 RPL12 RPL13 RPL13A RPL14 RPL15 RPL17 RPL18 RPL18A RPL19 RPL21 RPL22 RPL23 RPL23A RPL24 RPL26 RPL27 RPL27A RPL28 RPL29 RPL3 RPL30 RPL31 RPL32 RPL34 RPL35 RPL35A RPL36 RPL36A RPL37 RPL37A RPL38 RPL39 RPL4 RPL41 RPL5 RPL6 RPL7 RPL7A RPL8 RPL9 RPLP0 RPLP1 RPLP2 RPS10 RPS11 RPS12 RPS13 RPS14 RPS15 RPS15A RPS16 RPS17 RPS18 RPS19 RPS2 RPS20 RPS21 RPS23 RPS24 RPS25 RPS26 RPS27 RPS27A RPS28 RPS29 RPS3 RPS3A RPS4X RPS4Y1 RPS5 RPS6 RPS7 RPS8 RPS9 RPSA RRBP1 RSAD2 RSL1D1 S100A10 S100A11 S100A12 S100A6 S100A8 S100A9 SAMD9 SARAF SBDS SCARB2 SCO2 SDCBP SEC61A1 SEC61B SEC61G SEC62 SELL SELPLG SEPTIN7 SEPTIN9 SERP1 SERPINA1 SERPING1 SFPQ SGK1 SH3GLB1 SKP1 SLC11A1 SLC25A3 SLC25A5 SLC25A6 SLC2A3 SLC38A2 SLC3A2 SLIRP SMDT1 SMG1 SNRPB SNRPD1 SNRPG SNX18 SNX2 SNX3 SOD1 SOD2 SP100 SPCS1 SPCS2 SPCS3 SPN SPON2 SQSTM1 SRGN SRP14 SRP9 SRRM1 SRSF10 SRSF2 SRSF3 SRSF5 SRSF7 SSB SSR1 SSR2 SSR3 STAT3 STK4 STMN1 STOM STXBP2 SUMO1 SUN2 SYNE1 SYNE2 SYNGR1 TAGLN2 TAP1 TAPBP TCF7L2 TGFB1 TIMM8B TIMP1 TLN1 TMBIM6 TMED10 TMED2 TMED9 TMEM107 TMEM50A TMEM59 TMSB10 TMSB4X TNF TNFAIP3 TNFAIP6 TNFRSF1B TNFSF13B TOMM7 TPR TPT1 TRAM1 TRAPPC1 TREM1 TRIB1 TRIM22 TSC22D3 TSPO TUBA1A TUBA1B TUBA4A TUBB TUBB4B TXN TXNDC5 TXNIP TYROBP UBA52 UBB UBC UBE2D3 UBE2J1 UBE2L3 UBL5 UCP2 UPF2 UTRN VAMP2 VAMP5 VAMP8 VPREB3 VPS13C WHAMM XBP1 XCL2 YBX1 YME1L1 YPEL5 YTHDC1 YWHAB YWHAE YWHAQ YWHAZ ZAP70 ZEB2 ZFAND5 ZFP36 ZFP36L1
Column: mmc13.xlsx-Localization-Unnamed_0; mmc16.xlsx-Localization-Unnamed_0; mmc14.xlsx-Localization-Unnamed_0; mmc15.xlsx-Localization-Unnamed_0

Genes (812): ABCF1 ACTB ACTG1 ACTR2 ACTR3 ADAM17 ADAM28 ADAR ADGRG1 ADM AHNAK AHR AIF1 AKAP13 AKAP9 AKIRIN2 ALG5 ANP32B ANPEP ANXA1 ANXA2 AP2S1 APOBEC3A APOBEC3C APOL6 ARF1 ARF4 ARID4B ARID5A ARID5B ARL6IP4 ASH1L ATF3 ATF4 ATF7IP ATP2B1 ATRAID ATRX AURKAIP1 B2M BACH1 BANK1 BATF BAZ1A BCAS2 BCL11B BCLAF1 BDP1 BHLHE40 BID BIRC3 BLOC1S1 BOD1L1 BPTF BRD2 BST2 BTF3 BTG1 BTG2 BTN3A2 BUD31 C5AR1 CALM1 CALM2 CALM3 CALR CARD16 CASP4 CAST CBX3 CCDC59 CCDC85B CCL20 CCL3 CCL3L3 CCL4 CCL4L2 CCL5 CCND2 CCND3 CCNI CCNK CCNL1 CCR1 CCR7 CD14 CD160 CD2 CD247 CD27 CD36 CD38 CD3D CD3E CD40 CD44 CD55 CD6 CD63 CD74 CD83 CDC42 CDK11B CDKN1C CEBPB CEBPZ CELF2 CFAP20 CFD CFL1 CFLAR CHCHD2 CHD1 CHD3 CIB1 CIRBP CISD3 CITED2 CLEC7A CLK1 CLU CNBP CNN2 CNPY2 COMMD6 CPEB4 CREG1 CREM CRIP1 CSDE1 CSRNP1 CST3 CST7 CSTA CTSA CTSC CTSD CTSL CTSS CTSW CUX1 CWF19L2 CX3CR1 CXCL10 CXCL8 CXCR4 CYBA CYBB CYCS CYP1B1 CYRIB DAD1 DAZAP2 DDIT3 DDIT4 DDOST DDX18 DDX21 DDX24 DDX3X DDX46 DDX5 DEK DERL1 DERL3 DIP2A DNAJA1 DNAJB11 DNAJB6 DNAJB9 DNAJC8 DNMT1 DRAP1 DTX3L DUSP1 DUSP2 DUSP5 DUSP6 DUT EAF2 EDF1 EEF1A1 EEF1B2 EEF1D EEF1G EEF2 EGR1 EIF1 EIF2AK2 EIF2S2 EIF3A EIF3D EIF3E EIF3F EIF3G EIF3H EIF3J EIF3K EIF3L EIF3M EIF4A2 EIF4B EIF4G2 EIF4H EIF5 EIF5A EIF5B ELF1 ELL2 ELOC ENO1 ENSA EPC1 EREG ERLEC1 ERN1 ERP29 ERP44 ETS1 EWSR1 EZR FAU FCER1G FCER2 FCGR1A FCN1 FFAR2 FGL2 FGR FKBP11 FKBP1A FKBP2 FKBP8 FLNA FLT3LG FOS FOSB FOXP1 FPR1 FRG1 FUS G3BP2 GADD45B GADD45GIP1 GAPDH GBP1 GBP5 GGH GLIPR2 GLRX GMFG GNAI2 GNAS GOLGB1 GPBAR1 GPBP1 GPR183 GPSM3 GPX1 GRB2 GRN GSTP1 GZMA GZMB GZMH GZMK GZMM H1-10 H1-4 H2AJ H2AZ2 H3-3A H3-3B H4C3 HCLS1 HCST HERPUD1 HES4 HIF1A HINT1 HLA-A HLA-B HLA-DPA1 HLA-DPB1 HLA-DRB1 HLA-E HLA-F HM13 HMGA1 HMGB1 HMGB2 HMGN1 HNRNPA0 HNRNPA1 HNRNPA2B1 HNRNPA3 HNRNPC HNRNPD HNRNPDL HNRNPF HNRNPH1 HNRNPK HNRNPM HNRNPU HOPX HP1BP3 HSP90AA1 HSP90AB1 HSP90B1 HSPA5 HSPA8 HSPB1 HSPD1 HSPE1 ID2 IDS IER2 IER5 IFI16 IFI27 IFI6 IFIH1 IFNA1 IFNA14 IFNA2 IFNA8 IFNB1 IFNG IFRD1 IK IKZF3 IL1B IL2RG IL4R IL6 IL7R IQGAP1 IRF1 IRF7 IRF8 ISG15 ISG20 ITGAX ITGB1 ITGB2 ITM2A ITM2B ITM2C JAK1 JMJD1C JMJD6 JTB JUN JUNB JUND KDM6B KLF10 KLF2 KLF3 KLF4 KLF6 KMT2E KRTCAP2 KTN1 LAG3 LAP3 LARP7 LCK LCP2 LDLR LGALS1 LGALS3 LILRA5 LILRB2 LITAF LMAN1 LMNA LRPAP1 LRRFIP1 LSM7 LTB LY96 LYAR LYN LYZ MAFB MAGOH MAN1A1 MAP3K2 MATK MBNL1 MBP MDM4 MEF2C METAP2 MGAT4A MIER1 MIF MNDA MORF4L1 MRPL54 MSN MSRB1 MTDH MTPN MX1 MX2 MYADM MYC MYCBP2 MYDGF MZB1 N4BP2L2 NABP1 NACA NAMPT NAP1L1 NASP NCF1 NCOA7 NDUFA13 NEDD8 NFIL3 NFKB1 NFKBIA NFKBID NFKBIZ NLRP3 NMI NOP10 NOP56 NOP58 NOSIP NPM1 NR4A2 NSA2 NUB1 NUCB1 NUCKS1 NUCLEOLIN NUP214 OAS1 OAS2 OAS3 OASL OAZ1 OST4 OSTC OTUD1 P4HB PA2G4 PABPC1 PABPC4 PARK7 PARP14 PARP9 PCBP2 PCNA PDE4B PDIA3 PDIA6 PEBP1 PECAM1 PELI1 PFDN5 PFN1 PGAM1 PHACTR1 PHF3 PHLDA1 PHPT1 PIK3IP1 PIM1 PIM2 PIM3 PLAC8 PLK3 PLSCR1 PMAIP1 PNN POLR2K POLR2L POU2AF1 POU2F2 PPA1 PPIA PPIB PPIG PPP1CA PPP1CB PPP1CC PPP1R15A PPP1R2 PPP2CA PPP2R5C PRDM1 PRDM2 PRDX1 PRDX4 PRDX5 PRELID1 PRKCB PRMT2 PRP4K PRPF38B PSAP PSMA2 PSMA3 PSMA4 PSMA5 PSMA7 PSMB1 PSMB10 PSMB3 PSMB6 PSMB8 PSMB9 PSMC3 PSMD4 PSMD8 PSME1 PSME2 PTGER4 PTGES3 PTGS2 PTMA PTP4A2 PTPN6 PTPN7 PTPRC PTPRE PTTG1 PYCARD PYHIN1 RAB29 RAC1 RAC2 RAD23A RALY RAN RAP1B RBM25 RBM3 RBM39 RBM8A RBMX RBX1 REL RFC1 RGCC RGS2 RHBDD2 RHOA RHOG RHOH RIGI RIPK2 RNASE2 RNASE6 RNASET2 RNF125 RNF130 RNF181 RNF19A RNF213 RNMT RPA3 RPL10 RPL10A RPL11 RPL12 RPL13 RPL13A RPL14 RPL15 RPL17 RPL18 RPL18A RPL19 RPL21 RPL22 RPL22L1 RPL23 RPL23A RPL24 RPL26 RPL27 RPL27A RPL28 RPL29 RPL3 RPL30 RPL31 RPL32 RPL34 RPL35 RPL35A RPL36 RPL36A RPL36AL RPL37 RPL37A RPL38 RPL39 RPL4 RPL41 RPL5 RPL6 RPL7 RPL7A RPL8 RPL9 RPLP0 RPLP1 RPLP2 RPN1 RPN2 RPS10 RPS11 RPS12 RPS13 RPS14 RPS15 RPS15A RPS16 RPS17 RPS18 RPS19 RPS2 RPS20 RPS21 RPS23 RPS24 RPS25 RPS26 RPS27 RPS27A RPS27L RPS28 RPS29 RPS3 RPS3A RPS4X RPS4Y1 RPS5 RPS6 RPS7 RPS8 RPS9 RPSA RRBP1 RSAD2 RSL1D1 RSL24D1 RTF1 RUNX3 RYBP S100A11 S100A12 S100A8 S100A9 SAMHD1 SAMSN1 SAP18 SBDS SCAF11 SCAND1 SCARB2 SDCBP SDF2L1 SEC11A SEC11C SEC61B SERBP1 SERP1 SERPINA1 SERPINB2 SERPINB9 SERPING1 SET SETX SF1 SF3B1 SF3B2 SF3B5 SFPQ SGK1 SH3GLB1 SHISA5 SKIL SKP1 SLC11A1 SLC38A2 SLIRP SLTM SMCHD1 SMG1 SNRPB SNRPB2 SNRPD1 SNRPG SNU13 SNX3 SOCS3 SOD1 SOD2 SON SP100 SPCS1 SPCS2 SPCS3 SPI1 SPIB SPN SPON2 SQSTM1 SRGN SRP9 SRRM1 SRRM2 SRSF10 SRSF2 SRSF3 SRSF5 SRSF7 SSB STAT1 STAT3 STK17A STK17B STK4 SUB1 SUMO1 SUMO2 SYF2 TAF1D TAPBP TAX1BP1 TCF25 TCF7L2 TCL1A TCOF1 TGFB1 TIMP1 TLE4 TMA7 TMBIM6 TMED10 TMED2 TMEM208 TMEM258 TMEM59 TMSB4X TNF TNFAIP3 TNFRSF1B TNFSF10 TNRC6B TOB1 TOP1 TPR TRA2A TRA2B TRIB1 TRIM22 TRMT112 TSC22D3 TSPO TXN TXNIP TYROBP U2SURP UBA52 UBB UBC UBE2D3 UBE2G1 UBE2J1 UBE2L3 UBE2L6 UBE2N UBL5 UBXN1 UBXN4 UFC1 UPF2 USP15 USP16 VCAN VIM WARS1 WSB1 XBP1 XCL2 XRN1 YBX1 YME1L1 YTHDC1 YTHDF2 YWHAB YWHAE YWHAQ YWHAZ ZAP70 ZBP1 ZC3H15 ZEB2 ZFP36 ZFP36L1 ZFP36L2 ZNF331 ZRANB2
Column: mmc13.xlsx-Macromolecule_metabolic_process-Unnamed_0; mmc16.xlsx-Macromolecule_metabolic_process-Unnamed_0; mmc14.xlsx-Macromolecule_metabolic_process-Unnamed_0; mmc15.xlsx-Macromolecule_metabolic_process-Unnamed_0

Genes (148): ACTR2 ADGRE5 AIF1 ALDOA ANPEP ANXA2 APRT ARHGAP9 ASAH1 B2M BATF BIN2 BST2 C5AR1 CAP1 CCL3 CCL5 CD14 CD2 CD36 CD44 CD53 CD55 CD59 CD63 CD74 CDA CFD CFP CLU CMTM6 CNN2 COTL1 CREG1 CST3 CST7 CTSA CTSC CTSD CTSS CXCL8 CYBA CYBB DDOST DDX3X DYNLL1 EEF1A1 EEF2 ERP44 FABP5 FCER1G FCGR2A FCN1 FGL2 FGR FLT3LG FOXP1 FPR1 FTH1 FTL GGH GMFG GRN GSTP1 HBB HLA-B HLA-C HMGB1 HSP90AA1 HSP90AB1 HSPA8 HSPD1 HVCN1 IFNG IL4R IL6 IQGAP1 ITGAL ITGAX ITGB2 JMJD6 JUN KMT2E LCP2 LDLR LGALS3 LILRB2 LYN LYZ MGST1 MIF MLEC MNDA NAMPT NDUFC2 NFKB1 NPC2 PA2G4 PECAM1 PGAM1 PKM PLAC8 PLSCR1 PPIA PRDX4 PSAP PSMA2 PSMA5 PSMB1 PSMC3 PTPN6 PTPRC PYCARD RAC1 RAC2 RAP1B RETN RHOA RHOG RHOH RNASE2 RNASET2 S100A11 S100A12 S100A8 S100A9 SDCBP SELL SERPINA1 SLC11A1 SLC2A3 SPI1 SRP14 STOM STXBP2 SYNGR1 TGFB1 TNF TNFAIP6 TNFRSF1B TRAPPC1 TUBB TUBB4B TXNDC5 TYROBP VAMP2 VAMP8 YPEL5
Column: mmc13.xlsx-Myeloid_leukocyte_activation-Unnamed_0; mmc16.xlsx-Myeloid_leukocyte_activation-Unnamed_0; mmc14.xlsx-Myeloid_leukocyte_activation-Unnamed_0; mmc15.xlsx-Myeloid_leukocyte_activation-Unnamed_0

Genes (56): ATP5PF BID COX4I1 COX5A COX5B COX6A1 COX6B1 COX6C COX7A2L COX7B COX7C COX8A COXFA4 CYCS DNAJC15 MT-ATP6 MT-CO1 MT-CO2 MT-CO3 MT-CYB MT-ND1 MT-ND2 MT-ND3 MT-ND4 MT-ND4L MT-ND5 MT-ND6 MYC NDUFA1 NDUFA11 NDUFA13 NDUFA3 NDUFA6 NDUFB1 NDUFB10 NDUFB11 NDUFB2 NDUFB3 NDUFB4 NDUFB7 NDUFB8 NDUFB9 NDUFC2 NDUFS5 NDUFS6 NDUFS7 NDUFS8 NDUFV2 PARK7 RHOA UQCR10 UQCR11 UQCRB UQCRFS1 UQCRH UQCRQ
Column: mmc13.xlsx-Oxidative_phosphorylation-Unnamed_0; mmc16.xlsx-Oxidative_phosphorylation-Unnamed_0; mmc14.xlsx-Oxidative_phosphorylation-Unnamed_0; mmc15.xlsx-Oxidative_phosphorylation-Unnamed_0

Genes (64): ACTB ACTG1 ACTR2 ACTR3 AIF1 ANXA1 ARPC1B ARPC2 ARPC3 ARPC4 BIN2 BRK1 CALR CD14 CD247 CD302 CD36 CD3G CDC42 CDC42SE1 CDC42SE2 CLEC7A CNN2 CORO1A CYBA FCER1G FCGR1A FCGR2A FCGR3A FCN1 FGR GRB2 HMGB1 HSP90AA1 HSP90AB1 ICAM3 IFNG IGLL5 IL1B IL2RG IRF8 ITGAL ITGB1 ITGB2 JMJD6 LDLR LMAN2 LYAR LYN MYO1G PECAM1 PTPRC PYCARD RAC1 RAC2 RHOG SLC11A1 SNX3 SOD1 SPON2 TGFB1 TNF TXNDC5 TYROBP
Column: mmc13.xlsx-Phagocytosis-Unnamed_0; mmc16.xlsx-Phagocytosis-Unnamed_0; mmc14.xlsx-Phagocytosis-Unnamed_0; mmc15.xlsx-Phagocytosis-Unnamed_0

Paper: PMC8957021 (part 1 of 4)
